Paper: PMC6534210
Gene lists read by software from the paper's tables and supplementary files (Rummagene). Names were converted to human gene symbols, whatever the organism studied; row order is not kept.

Column: idrd-26-1609622.nxml--b_Composition_of_the_formulae_according_to_the_D-optimal_design_and_the_results_obtained_after_reconstitution
Caption: Formula cF1F2F3F4F5F6F7F8F9F10F11F12F13F14F15F16F17F18F19
Genes (11): ATP5PF, F10, F11, F12, F2, F3, F5, F7, F8, F9, MAMLD1
